Paper: PMC9335949
Source: Rummagene, which extracts columns of genes from supplementary tables. Genes are given as human symbols even where the study used another organism, and not in the table's order.

Column: DataSheet2.xlsx-3-_Compound_targets-Gene_symbol
Caption: Click here for additional data file
Genes (466): NCS1 ITK PGR IMPDH2 APH1B ARHGAP1 MAPKAPK2 FKBP3 PMS2 CTSK LIPC MIF BIRC7 NR1H4 IMPA1 APP SLC5A2 CDK5R1 ATP1A1 ESR1 FGFR1 THRA BHMT PRKCB TERT FABP4 IMPDH1 EPHX2 PLA2G5 ACADM F11 PNPO RAB11A EIF4E DAO RNASE3 RARG SORD HCK CRABP2 DUT ADRA2A TYMS PAK6 RARS1 CDC25A LTA4H CD209 ALAD FECH IL2 ELANE HMGCR IRAK4 CA5A CCNT1 CTSB MAOB SERPINA1 FHIT GALK1 HPGDS GSTT2 LYZ SQLE MMP3 MELK EDNRA ALDOA DAPK1 CES1 JAK2 FKBP1A GBA1 CDK6 TREM1 HSD17B1 ERI1 METAP2 DCK PIM2 APCS NR3C1 ADH1C CA7 CYP11B1 SLC29A1 PRKCH FGG CDC42 MGMT RORA GMPR PTGS1 SEC14L2 HSPA1A TGFBR1 HSP90AA1 PNMT HSPA8 PYGL ADK GLRA1 PTPN11 UMPS GCDH MAPK1 FABP7 CHEK1 PGF GLRA2 AKR1C3 F2 BST1 GALE BCL2L1 RHEB CCND1 PTGES TGM3 EIF4A1 ESRRG LGALS3 PLAU ALOX12 MET CHRNA7 SHMT1 GC ABCC1 PITPNA ADRB1 RFK LSS GSTA1 NT5M RAB5A CA3 ACP1 PSENEN HK1 TYR BCHE GMPR2 PKLR PLA2G2A FNTA PPARG SULT1A1 PDE3B GLTP TP53 PTGER4 B3GAT1 FDPS SIRT5 FABP5 SIGMAR1 CMA1 MAN1B1 PAH ARL5B PAPSS1 APAF1 KYAT1 BTK GRB2 ADRA2B GPER1 MME LTB4R ITGA5 FKBP1B AMY2A SRD5A1 TNKS ALPG MMP8 CDK1 OTC PPM1A GLI1 PTPN1 YARS1 ACE FABP3 HSD17B3 HPSE RND3 SHBG CYP17A1 AMD1 TNK2 AGXT JUN ITGA2B PNP TPI1 SYK PRKCZ SLC5A1 HPN ACHE ADAM33 ITGB1 ITGAV S100A9 UCK2 GSTA3 CLK1 ADH5 BACE1 TLR9 RORC CA9 PDE4D PIM1 LCN2 TTPA ALOX15B GART CLEC4D NME2 CDK5 DCXR CPB1 KDR HTT ABO PRKCG TGFB2 WEE1 TAP1 ARL5A CDK4 SELE AMY1A NOS2 ABCG2 ABL1 THRB CCL5 FGF2 GSTO1 ITPKA GSTZ1 ALB RARA XDH DHODH CA14 MAPK8 HSD11B1 ALOX15 CDK2 CA12 PFKFB1 TK1 IVD KIF11 NMNAT1 STAT3 G6PD DUSP6 PLEKHA4 CDK7 TAS2R31 HINT1 PPCDC SNCA EGLN1 KMT5A PARP1 HCAR2 AKR1C1 ALOX5 IGF1R MAPK14 PIK3R1 VEGFA GATM RPS6KA3 TPSB2 AKT1 ADAM17 CTSS DRD1 SLC28A3 F7 MAPK10 NOS3 KCNMA1 XIAP CDA SOD2 PSAP NMUR2 PLAA NQO1 SPR DOT1L KIT PTGER1 GCK AKR1B1 RHOA ITGB3 KAT2B KCNA3 BLVRB CA4 NPC1L1 HGF ZAP70 LIPG ANG TDP1 CBR1 PDPK1 PTGER2 HADH NCSTN ACAT1 ECE2 GPR35 LDHB OAT MMP2 AKR1B10 PSEN2 CTSG PDE4B CYP1B1 IGF1 GSTM2 NR1H2 ADRA2C APH1A PPP1CC ME2 NOX4 SULT2B1 CES2 PTPN2 CA1 HNF4G VDR RAB9A ADORA1 PSPH BRAF AHCY SELP LCK HEXB CHIT1 EGFR FGF1 RAP2A GSTP1 PRKCA PTPA ALDH2 EEA1 ARF4 PCK1 EPHB4 PRKCE PLG F10 TNF MTHFD1 GNPDA1 MAPK12 NQO2 RAC1 NR3C2 HNMT C1S ARG2 PDK1 ARF1 DCPS DPEP1 MTAP STAT1 UAP1 GSTM1 F3 ADORA3 LGALS2 SLC5A4 TPH1 MAP2K1 MMP12 HTR2B CYP2C8 CA2 CYP2C9 DHFR CASP3 GSK3B MAOA C8G GSR CTSV ERBB2 PSEN1 ACP3 BCAT2 SULT1E1 EPHA2 LGALS7 CFD CA13 FABP6 MMP13 HRAS CYP11B2 TTR TNKS2 TRAPPC3 HAGH INSR REN ADORA2A DPP4 CCNA2 WARS1 SMS GLO1 RNASE2 FOLH1 NMNAT3 RNASE4 ABCB1 FDFT1 ADRB2 CASP1 RXRA GP1BA GPI ESR2 CSNK2A1 AR COMT CYP19A1 MMP9 RAN TOP1 PRKACA ERBB4 ITGB6 HDAC8 SERPINA6 SULT2A1 DTYMK JAK3 HPRT1 PIM3 HSD11B2 OPRK1 RET GCGR SRC PADI4

Column: DataSheet2.xlsx-3-Remove_duplicates-Unnamed_2
Caption: Click here for additional data file
Genes (421): TAS2R31 AKR1B10 GALK1 GCGR MAPK8 HK1 PSAP ACE BCAT2 HGF CA2 TYMS MAPK10 PLG CA7 MMP12 PTGES KYAT1 HCK F2 GPI GBA1 SIGMAR1 ITK BACE1 GALE S100A9 EPHA2 FDPS RNASE2 PFKFB1 PLA2G2A BLVRB ESR2 ADRA2B FKBP1B HPSE TERT PKLR G6PD MAPK12 AR CLEC4D APH1B CASP1 HSD17B3 CASP3 ITPKA CHIT1 RORA CHRNA7 PSEN1 RAB11A ANG ALOX12 GCDH ACAT1 CA4 BST1 LGALS7 AGXT APH1A VEGFA HNF4G RAC1 MMP9 CA9 GRB2 TGFB2 PTGS1 RFK BCL2L1 CTSK ABL1 ACP1 LDHB CHEK1 RARG MME FDFT1 PDE4B PDE4D PITPNA SPR ADRA2A HSPA8 SHMT1 LGALS3 DPP4 DTYMK F11 PAK6 NOS2 CA5A IRAK4 EEA1 GSK3B GART F10 CCL5 ALOX15B ADRB2 BHMT PGR SHBG ACP3 HADH GSTT2 PRKCA PRKACA HPRT1 RAB9A SULT1E1 MIF DCK GSTM2 FKBP3 STAT1 TAP1 NPC1L1 MAOB DCPS GSTA3 RET CDC25A PNMT REN PARP1 TPSB2 TDP1 EIF4E UCK2 GPER1 KCNA3 TTR UAP1 PYGL LCK CDK6 APAF1 PAH HINT1 CYP2C9 PRKCE TPI1 PAPSS1 HTT GNPDA1 HSD17B1 CYP19A1 GLI1 AHCY ARF1 GSTZ1 FABP4 COMT NR1H4 CA13 GCK CYP2C8 ADAM17 FABP3 CDC42 NCSTN VDR TNF STAT3 DUT JAK3 JAK2 THRA NR1H2 KIT SLC5A1 NOX4 GP1BA GLRA1 FGF2 HRAS PLAU RHEB CMA1 TGFBR1 CTSS NME2 RAN ALOX5 CA3 HNMT MELK PTGER4 NR3C1 MMP2 MGMT CCNT1 CSNK2A1 LYZ GMPR AMY2A CDK4 CYP1B1 XDH ABCC1 SLC29A1 BTK CPB1 TPH1 CDA HTR2B OAT CLK1 ESRRG MMP8 ADORA2A ARG2 SLC5A2 ADK PTGER2 ACADM ME2 METAP2 HSD11B2 GLTP ALAD ESR1 PTGER1 IVD YARS1 SULT1A1 MAPK14 HMGCR ALDH2 SYK MTAP B3GAT1 SOD2 ARL5A HPGDS PPARG SELE MMP13 GLRA2 DUSP6 CA12 LCN2 SERPINA1 EGFR SELP DOT1L PTPN2 PSENEN FABP7 KIF11 ERBB4 ADRA2C TLR9 SEC14L2 PTPA PSEN2 GPR35 IMPDH2 CES1 PLEKHA4 RXRA RNASE4 INSR SORD FGF1 DAPK1 HEXB EPHB4 CRABP2 SERPINA6 DRD1 IGF1 PPP1CC ELANE ALOX15 PPM1A C1S FECH CDK7 DHFR RORC ADRB1 LGALS2 CDK2 TTPA CCNA2 SNCA KDR FGFR1 CA1 NR3C2 HAGH TGM3 AMY1A ALDOA TRAPPC3 ALB CES2 KMT5A LTA4H MTHFD1 TP53 SQLE GC PTPN11 TREM1 ARL5B ABO ABCB1 SRD5A1 SIRT5 NQO1 FHIT PCK1 WEE1 PIK3R1 PRKCB ARF4 GSR SULT2B1 ADH5 FKBP1A CDK5R1 HSP90AA1 ATP1A1 IGF1R NOS3 LSS NMNAT1 RNASE3 THRB PIM2 SLC5A4 GSTA1 MAPKAPK2 IMPA1 AKR1C1 PNP RAP2A CBR1 CTSG GSTO1 MET MAOA APP NQO2 TNKS PDPK1 PTPN1 PPCDC PRKCG ABCG2 PDK1 PRKCZ HSPA1A RND3 NCS1 RARA IMPDH1 ACHE UMPS CA14 F7 GSTP1 PIM1 NMNAT3 TNK2 WARS1 ADORA3 FABP5 MMP3 KAT2B IL2 DHODH HSD11B1 PRKCH CD209 CCND1 SLC28A3 JUN OPRK1 ADORA1 AKR1C3 HPN F3 AKR1B1 XIAP TNKS2 AMD1 OTC APCS BIRC7 DPEP1 GSTM1 MAN1B1 GMPR2 CDK5 PIM3 SULT2A1 EIF4A1 GATM FABP6 BRAF EPHX2 TYR SRC RAB5A AKT1 NT5M PSPH TK1 PDE3B GLO1 HDAC8 BCHE SMS PMS2 DCXR

Column: DataSheet2.xlsx-3-Remove_duplicates-Unnamed_9
Caption: Click here for additional data file
Genes (338): CYP11B1 SIRT5 CDK5R1 FABP3 MIF RHOA KMT5A C1S PRKCZ AMY1A ALAD CTSK RARS1 CDC25A PAK6 LGALS3 XDH COMT CHIT1 DTYMK ABO ADH1C AKR1B1 GSTT2 BRAF ITGA5 GRB2 ITGB1 OAT SLC29A1 DPP4 FGG NR3C1 GP1BA HRAS EPHB4 ADRA2C RNASE4 KIF11 PGF ERI1 ADRA2B HSP90AA1 RAB9A WARS1 PYGL THRA LDHB NOX4 HNMT GART TYR BCL2L1 LYZ LIPC NMNAT1 ALPG HMGCR TK1 EIF4E GSTA3 RNASE2 PIM1 SPR HADH JUN NR1H2 ERBB4 PLAA F2 LGALS7 RPS6KA3 NR1H4 DHFR BCAT2 XIAP AMY2A BHMT PLAU C8G MAOB PCK1 MAPK14 HNF4G HINT1 TGFBR1 HCK G6PD F3 CHEK1 ACHE CFD FABP7 ADORA2A MAPK12 PPARG ECE2 RAB5A TRAPPC3 GALE BCHE ESR1 PNPO GALK1 SLC5A4 HSD11B2 SELE ABL1 LCN2 DHODH ARG2 KDR HEXB ADRA2A MAN1B1 TPI1 MAPK1 RAP2A RNASE3 BACE1 F11 FGFR1 HSPA8 JAK2 RARA BST1 LTB4R IRAK4 HPRT1 MAP2K1 GPI DCK IMPDH1 PTGES HK1 PDE4B SELP CES2 ADH5 RXRA PSENEN AKR1C3 CCNA2 PTPN2 FECH CDC42 NR3C2 BTK EPHA2 RAB11A CTSB PRKCH SERPINA1 EEA1 ITGA2B CYP17A1 FABP5 SRD5A1 MMP2 CA12 HDAC8 ALDH2 TNF PIM3 IMPDH2 STAT3 PDE3B PADI4 SULT2A1 ME2 CTSV ADORA3 SEC14L2 ITGB3 GBA1 ESR2 ARHGAP1 UCK2 PNMT MMP3 PDPK1 CPB1 ESRRG PPP1CC GPER1 ADAM33 PSEN2 PAH PTPN11 ZAP70 PLEKHA4 KAT2B PRKCG CYP19A1 HSD17B3 GATM CTSS AMD1 DAO PNP MMP8 LTA4H PLA2G2A TOP1 GSTA1 FKBP1A PRKCA FOLH1 F7 GSTP1 APH1A INSR ERBB2 FNTA METAP2 PSEN1 BIRC7 EGFR ANG ALB PRKCB F10 CDK7 EPHX2 FKBP3 TTR VDR LGALS2 CRABP2 SOD2 NQO2 AR CDK2 CD209 MAOA SERPINA6 GSR HSD17B1 ITGB6 CA14 FABP6 ABCG2 RFK KCNMA1 MTHFD1 GSTM1 SORD PDE4D APH1B DCXR CCL5 KIT RORA NCSTN MAPK10 GSTZ1 ADK CYP2C8 ACADM ALOX5 IGF1 CYP2C9 ELANE SULT2B1 MMP12 THRB CA2 GSTM2 REN CASP1 TPSB2 EDNRA CASP3 TREM1 NOS3 IVD ACP3 CYP11B2 CA4 SRC PGR HCAR2 IMPA1 ALDOA DPEP1 TGM3 ARF4 PTGER1 CDK6 EGLN1 CES1 ADAM17 ADORA1 NOS2 PRKACA MAPKAPK2 NMUR2 PAPSS1 LCK MMP13 IL2 FHIT AKR1B10 HTR2B GC TYMS MTAP LIPG CA1 MMP9 APP ARL5A TDP1 MET SHBG GSK3B PTPN1 VEGFA STAT1 MME PLA2G5 TTPA MGMT NMNAT3 UAP1 SIGMAR1 TPH1 HPGDS HSD11B1 GLI1 S100A9 KYAT1 CDK1 ITGAV LSS CA7 NPC1L1 FKBP1B

Column: DataSheet2.xlsx-4-Detoxification_targets-Detoxify
Caption: Click here for additional data file
Genes (1179): PIK3CD FASN TPMT APEX1 DDB1 STAT5B CYP3A5 OPRM1 USP9X MAP2K1 MET SP1 EIF4E CCND1 ATP7A EPHX2 PGR ESR2 BAG3 CASP6 IL1A TMPRSS2 GHR LGALS1 FKBP5 BNIP3 FSTL1 GSTT2B PDGFRB RHOA ARID5B CDX2 GTF3C2 GSTM3 CDA KLF5 UGT1A1 GHRH IFNA2 PHF11 MMP1 TLR9 SSPN MSRB1 PIK3CB VEGFA CDC20 TCF7L1 XRCC6 CDH11 PTPN6 DMTN CES1 PSMC3 IGFBP3 CSF3 TEAD1 QDPR LEO1 ERCC2 ADORA1 CYP2E1 CREBBP NR2E3 DSPP CLYBL NAA15 XIAP AKR1C3 JUNB YBX1 IGF1 AREG G6PD CDKN1A CTNNB1 PPP6R3 MAP2K4 RPS13 HSPA5 FOXO1 SHH OTX2 HAGH BAK1 BCL2L1 STAT3 CSF2 CPS1 ICAM1 MCM2 PTMA MAP2K3 SKP2 PLA2G6 UGT1A3 NFS1 GLO1 USP7 GSTO1 RHBG HSD17B3 GPT FTSJ1 PDLIM4 ITGB1 GPX8 CNTF THPO GGT1 GATA3 PRKCD HSP90B1 SERPINB5 PRDX3 MEF2C HNF1A MCM5 ST14 RING1 CDH5 TNFSF10 ASL VEGFC SPARC FOXO3 ID4 CCNB1 HIF1A CAT TOMM34 PDLIM5 ARAF SHMT1 GSTM1 CYP3A4 ATM CHUK CBR1 GLYAT GPX3 CRISP3 SLC17A5 PRAC1 CTLA4 SLC22A8 ANXA5 DIABLO HLA-A ZEB1 TPI1 MPST NTF4 HNF1B DDC CENPV LUC7L3 PRPF8 TYMS SLC22A2 TRIM68 RNF43 NAT2 FOS IGFBP5 TUSC3 KYAT1 HSP90AA1 ACOX1 MSX2 GPX6 TTLL12 REPS2 IGF1R CYP2A6 TH PELO FPGS LRRC74B ADPRH PRKAA2 TF STAT5A STK4 MAP7 CDH1 KRT5 IL3 CSN1S1 ERBB4 NR4A2 TP63 TRPM8 NT5E PDGFD TGIF1 PDE3A CHKA ABCC5 OAT ANLN CHEK2 LPA PAOX SNRPD2 MMP14 ATF3 CCNA2 CDK1 CCND2 NSD3 MPC1 IKBKB TSPY1 COX5A ILK CFLAR CYBA FOXF1 RCC2 MDM2 EZR MMP7 RGS5 ALPL ARG2 SRD5A1 MTRR DNMT3B PKP3 GRP ESRRB SNCA KLK10 HSPA1A TGFA GRPR NOS1 PDHA1 FADD SLC6A3 CREB1 MAPT CXCL8 RNASEL CLU SYT7 RHD MAP3K7 ALDH2 CASP9 NWD1 UGT2B17 CREB5 GALE MUC1 SHMT2 NCOR1 NDRG1 CGB3 ECHS1 PLA2G7 ABCB1 ALKBH3 CYBB PTK2B CHD1 FASLG FN1 ADIPOQ FGFR3 FXR1 NKRF TBC1D3 JAK1 UGT2B15 KDR KRT18 CES2 PROM1 ELAC2 CDKN3 RDH11 FOLH1 EDNRA HDAC1 NKX3-1 TCERG1 DEPP1 ACSM1 SLC39A1 FGFR2 DHCR24 LYST MYC KRT8 TNFSF11 AKT1 GSS CD24 ATF4 PIK3CA BIRC5 DUOX2 CDKN1B GSTP1 SLCO1B1 AR DYRK2 ARG1 CYP2A13 MTHFS PTGS1 PEBP1 FOXA1 RCN1 SEC16A PRDX1 NR3C1 AGER TFRC RPS5 LGALS3 ANPEP TNS4 ALOX15B FTH1 GSTM4 MMP3 CTSL SPHK1 SEMA4F CXCL1 GSTM2 CIP2A LAMA2 SERPINA3 CXCR4 APC EDNRB NFKBIA NOTCH1 NFE2L1 CSNK2A1 DAB2IP SLC11A2 AKT3 TIMP2 SULT6B1 PRKCA HRAS CDK4 PIR MICB HTR2A NOS2 UGT1A10 RNPEP IKBKG PIK3R1 TXNRD1 PRKD3 IQGAP1 EPHA2 WDFY3 ARNT LAMP1 NGFR GDF15 MAPK10 MAPK1 KIF20A HOXB13 C1QBP GSTT1 ACP3 COL18A1 TGFBR1 PDGFRA IL1RAPL2 NOX1 CYP2D6 CCNE1 CYP1A1 AOAH MSR1 MAFG EP300 SPP1 ADAM9 GREB1 ITGB2 RXRA SOS2 RELB APEH PRDX4 SRD5A2 BRCA1 MTARC2 RPE ELK1 CYP20A1 S100P BRCA2 SOX2 MAF RPL17 FHL2 CXADR GLRX2 SLC18A2 UGCG BMPR2 RFC4 RPL29 POU5F1 TIMELESS F2R CDH2 KEAP1 TPO PKNOX1 HBEGF GLUD1 GJA8 LEF1 NOG TWIST1 CYP2C9 AKR1B10 ITGB3 CARM1 AKR7A3 IFI27 ADH5 EHBP1 ACP1 EIF2AK3 DDX24 TRPM1 PRLR CTNND1 BAG2 PML HLTF CAV1 MAPK3 CDC73 TP73 TMPO TRPS1 HPN IL2 MSH6 KLF16 PPARG SOD1 CDH13 NCOA2 ADH1B MAP2K2 POR DNAJB4 BACH1 GPX4 MMP9 G6PC1 SMAD2 KLK4 MC1R MMP2 TNFRSF1B FGF7 FBL HSPA4 RPL23 TNFRSF10D IL1B STAT1 ERCC1 RELA AKR1C1 NPM1 HMOX1 ETV4 NPSR1 HSD3B1 CCT5 GCLM TKT PRKN PAGE4 LCK EXO1 INS ITPA RFC3 PGD HIBCH GRB2 KAT5 GMDS NQO1 SULT1A2 ALDH9A1 MVP SLC45A3 HMGB1 UGT2B7 ALOX5 CASP1 TCF7L2 LIMK1 ALDH7A1 AOC3 TYMP CGA GPER1 BMP6 BMP2 RFC5 CLDN7 DPYD GAN NFKB1 TGM4 NTS PROC GSTA2 IGF2 HMGCR TNFRSF10C YY1 THBS1 COMMD1 E2F2 MAOB CDC25C E2F3 CCL2 BRAF H2AC18 TOP1 ABCG2 DNMT1 HSD17B10 FAS NCOA3 IPO8 NRF1 OR51E2 GSTO2 GLIPR1 TPH2 PRDX6 SQSTM1 DAP PIK3R2 TFPT HAMP AGXT ZNF281 TNPO1 TACR1 UGT1A9 VCAM1 PTGS2 MAP3K5 CCL5 CA9 TST HMOX2 CRAT NAT1 ZBTB38 TGFB1I1 SELP NCOA1 OGDH PLA2G4A BMP4 CD36 SPG7 RPS6KB1 GCLC MT1A HSPBP1 HNMT JUN EPHB2 RHCG LOX AKAP8L PIK3R3 HTT DCT XPC CEACAM5 ETV5 GNRH1 WNT3A PPOX AGK UGT2A1 UGT3A1 GTF3C1 CNR1 CEACAM3 SELENBP1 CCL3 HSD3B2 ABCC4 EGR1 OLR1 EGFR MGA PIAS3 CD164 BMP7 ALDH3B1 JUP MS4A1 NNT LMNA PTPA GAL ANXA1 SLC43A1 POLK RPS27A FGF1 ENC1 COMT FOLR1 HBA1 AKT2 CSAD IL15 CYP1B1 GLS MSMP GLUL LEP KLK11 RUVBL2 NGB NFIC MYCN PROS1 MSH2 AURKA AOX1 PON1 XRCC2 TMEFF2 BCAR1 SSTR1 HNF4A CCAR2 PPP2R2A ERBB2 WNT5A FST CXCL12 ARSH FTL AANAT PON3 MT2A DDX39A AGR3 TPD52 PTK2 ABCG1 RARB UGT1A8 ID1 ERBB3 RAF1 RBM39 APAF1 PNKD PRL MPP1 ZAP70 CYP2C19 PLAU ETS2 NGF ENTPD1 APP MTOR SELENOP DKK1 ABCB11 VDR ACSM2A GGCX LPO NR0B2 SPDEF NRP1 TGFB1 SORD CAMKK2 TK1 IBSP BIRC3 BAX SULT1E1 FECH PLAUR LPXN DRD4 GFAP PLK1 CD44 SRA1 CD82 NOS3 ADH1C PIK3CG MAP2K6 IL18R1 MAPK14 PXN ERG STEAP2 PPIG IL10 MIER1 CCN1 MARS1 GLI1 CTNNA1 AKR1A1 DHDH RARRES1 CREB3 BIRC2 INHA MME BCHE NACC1 CPA4 MXI1 GSTA1 YWHAQ FGFR4 TRPV6 FXN HBB IL6R HSP90AB1 PRDX5 IFNA1 TSG101 NCOR2 ALPI EGF NR1I3 PIM1 OXA1L TNFRSF10A API5 ZFHX3 ESRRA PPAT PLB1 RAD51 PIDD1 MTHFR EIF4EBP1 SREBF1 CTAG2 SESN3 TTR UMPS CASP2 ABCC2 PSG2 NDUFS4 FMO1 ESR1 SULT1A3 HOXB9 TSPO NTPCR ENO2 DCXR CDK2 PPARGC1A CFTR NADK TERT UMOD ENG AUH MCAM AHSP GJA1 SLC19A1 KLK3 HGF HDAC9 TXN UGT1A4 UCP2 PARK7 NANOG PAWR HP MAP3K1 ODC1 CYP27B1 RECK NOX4 STK17A SIRT3 ADAM33 ADIPOR1 BCL2L11 SCGB1A1 EPHX1 UGT1A6 CP HPRT1 NCOA4 ITGA2 BAG6 BAG4 TXN2 HCFC1 ANXA3 FBP1 DAO SYP MAGED2 CCL27 RNF14 NUDT1 SMAD3 ACY3 SNAI1 SETD2 MTF1 PLAT AKR1C2 JAK2 TRIM29 CD163 PARP1 EFS PRAC2 SESN2 THBS4 CHTF18 SPINT1 GATA4 ALOX12 GSTT2 MAPK8 DHFR NR5A2 KAT2B FAH DNAJB6 KLHL41 XRCC1 ETS1 OPRK1 ANO7 RASSF1 H6PD TCHP MCM3 BCL2 SELE BUB3 ATP7B TLR4 SHBG IRS1 PON2 CD47 CSF1R MKI67 CXCR2 TGFB2 ABCB7 ACSM5 RHAG SRRT HYAL1 CYCS ELOC ABCC6 SPINK5 AS3MT RAC1 ALCAM SPINK1 ALB KLK6 NR1H2 SOD3 NQO2 HSD17B1 BPHL PRNP URI1 WDR77 GUSB UGT2B4 WRNIP1 LCAT UBR5 FTMT STS TMEM161B ASAH2 NES HSPB1 NME1 POU5F1B WNT1 PIAS1 ACHE PRSS1 KRAS PRUNE2 SOD2 UGT1A7 CDKN2B GAPDH ALX1 DHRS9 SAT1 IL6 PDPK1 CRYZ CTSB EEF1A1 PKIB SPOP RUNX2 FGF8 FANCC CASP7 ACACA ACSM4 SPANXD MAFK SOS1 OGT XDH ITGA6 PI3 RBBP4 FGF2 TOP2A HDAC2 SFRP1 AHRR CDC25A CALR LYVE1 PTHLH PDZD2 GLRX ETV1 C3 CYB5R3 MAK INTS6 GSTA4 IFNG TGFBR2 IL5 IMMT WAC ACTN2 CD247 AKR7A2 BMI1 JUND ANXA2 BIN1 KRT16 CDK6 SUOX MLH1 TIMP3 PGP PSAP CHGA ZNF32 EPCAM KLK2 HBG2 EIF2S1 PFKP GSR SART1 AHR AASS MYCBP PRKD1 GABPA SLC22A7 RABEP2 CCNG1 BLMH CLEC4A CD274 HBA2 BMX XRCC5 DPP4 CCAR1 ABCB10 PCNA MOCOS MAD1L1 MAPK9 CREB3L4 PSAT1 SLC22A1 CDKN2A SEC14L2 ACSM2B ACSM6 CS TP53 PREP MAPK7 KDM4C GSK3B CIAO3 CCK TUBB TBC1D3D CDC6 CXCL10 MAP2K5 ALDH3A2 CUL3 MMP13 SIN3A CYP1A2 RPS27 EZH2 CRYAB OTC TXNRD2 CTRL SHC1 STEAP4 AOC1 RAC3 DRD5 SNAI2 PMEPA1 IGFBP7 ITGB4 RB1 ADCY10 AKR1B1 TYR KLF6 SMKR1 GCH1 FMO3 GYS1 LTF BGLAP FLT1 OXR1 MCL1 AZGP1 SULT2A1 MGMT UGT1A5 HDIP1 LBP CYP17A1 MB OGG1 STMN1 BID VIPR1 GNRHR ETHE1 DNAJA1 SULT1A1 PRMT1 RBBP7 ACSM3 DPP10 XRCC3 RDH12 NR1I2 TGFBI KLK15 CDH3 CYB5A ALDH1A1 BAD SOCS3 IGFBP1 IGFBP2 CYP24A1 CASP8 VAV3 OPRD1 PTEN PRDX2 SYNE1 MIF IGSF8 UBC MCM4 STUB1 NFE2L2 SCAP CD151 MIEN1 FTCD IL4 STEAP3 SLC6A4 CASP3 SRC EIF3H SMAD4 CYP2B6 ABCC1 FGFR1 APOE MPO PDGFB KLC1 NR1H4 TNFRSF11A KDM1A NBN DUSP1 E2F1 TUG1 NTRK1 PPARA PSCA MT3 XPA SIRT1 CCNE2 TNFRSF10B MSMB CRADD NAB2 CGB5 CCND3 ALDH3A1 PRKCE IPO7 TNF LIF DRD2 CYP19A1 PWP2 PMS2 AMACR DNAH8 ATXN7 GPX1 FLT4 ABCC3 CCT3

Column: DataSheet2.xlsx-5-Hub_node-Prototype
Caption: Click here for additional data file
Genes (388): PRKCE AGXT PTK2B CCL5 EDNRB IKBKG EXO1 CASP7 HSPA1A CYBB TACR1 JAK1 C3 IGF1 PPP2R2A HBEGF IRS1 EZH2 SOD2 TGFB1 ALDOA MAP2K3 ANXA2 NR3C1 SERPINA1 PRKCB FTL IMPDH1 NCSTN HSP90B1 RXRA MTOR MAPK12 PROS1 ARNT STAT5A TNFRSF1B CHIT1 CASP6 BCL2 SPR ERBB2 MCM2 HMOX2 PTPN1 IKBKB ESR1 CDC25A RFC5 PAPSS1 MAP3K1 PSMC3 KRAS RFC4 PRKCD CD44 FOXO1 GSK3B BMP4 TP73 PPARA APP CTNND1 RAB5A PRKCA RET ACOX1 RAC1 TGFB2 RBBP7 HP PLK1 RPS27 MEF2C CXCR4 HSPB1 TCF7L2 TIMP2 ATM MAP2K4 HGF CDK2 CXCL8 CDH1 MMP2 MAPK8 PIK3R2 NFKB1 JAK3 NFKBIA EGR1 PDGFRB UGCG HCK CCND1 RELA MMP9 PIAS3 UGT1A6 RARA LEP E2F1 UGT1A9 PDPK1 HSP90AA1 MYC SHC1 HMOX1 CDKN2A FABP4 STAT1 CHUK ILK MMP7 CDK5R1 CDC42 FABP5 IL10 EPHB2 SOCS3 FADD MET PLAU NGFR EGF CXCL12 RING1 RARB APOE MAP3K7 HSPA8 FTH1 HSPA5 EGFR ITGB1 LMNA PRDX6 MMP3 IGF2 PGR TUBB PRMT1 TTR HDAC2 PTPN6 APC PXN RAC3 GRB2 HLA-A HTR2A IL6 CYBA PCK1 FAS MAPKAPK2 CD47 CTNNB1 NOS3 ADRB2 HSP90AB1 CDKN1A PRKN PDGFB MAPK1 TGFA IFNG PTPN2 BCAR1 NPSR1 ALB DNMT1 PIK3CB HRAS IGF1R TXN EP300 ITGB4 MAP2K1 ARF1 FGFR2 HMGB1 PLAUR NGF ELANE PIK3R1 MAP2K6 FGFR3 MCM4 NFE2L2 TERT STUB1 PROC NCOA3 ITGA6 CAT YWHAQ PIK3CG FLT4 PIAS1 EDNRA CYB5R3 PCNA CP GUSB MAPK3 MMP1 EPHA2 IGFBP3 LCK KIT IGFBP1 CLU NCOA2 SKP2 RARG ABL1 SNAI1 CHEK1 AKT2 BAX CHEK2 PIK3CA IL1B HIF1A MAPK9 BID HDAC1 AOC1 PTEN ERCC1 LTF TF SNCA UBC AKT1 KEAP1 GATA3 BAG4 CREB1 MCM5 CASP8 TP63 MPO WNT5A DAO EIF4A1 SIRT1 CCNB1 CDK7 NTRK1 SMAD4 ACTN2 CYCS RAF1 XRCC1 SPHK1 NCOR2 FKBP1A SP1 CAV1 JUP RPS27A SMAD2 FGF2 SYK BCL2L11 CDK5 INS TLR4 LCN2 CASP3 PTK2 F2 ICAM1 PPARG SRC FN1 CARM1 GCGR BIRC2 EIF4E ADAM17 CCNA2 SMAD3 MAP3K5 MAPK10 SOD1 VCAM1 CASP9 ADIPOQ RB1 MDM2 TNF ITGB3 PSAP BIRC3 FOXO3 MSH2 BAD CREBBP XRCC6 CYP1A1 ARG1 NCOA1 PLG CSF2 EPHX2 RBBP4 ERBB4 XIAP TFRC PRKCZ MCM3 FOS PIK3R3 CCNE1 TNFSF10 DRD2 PARP1 G6PD CDK1 MAPK14 NOS2 STAT3 RFC3 CDK4 STAT5B IL4 CTNNA1 RHOA CTSG TNFSF11 RPS13 JUN KAT5 VDR LYZ RAN THBS1 KAT2B ETS1 PRKACA YY1 PPARGC1A RPS6KB1 PPP1CC BCL2L1 PTGS2 HSPA4 ANXA1 VEGFA EZR KDM1A ALOX15B SOS1 BRCA1 DUT SIN3A ITGB2 CCNT1 F2R NOTCH1 CDA KDR AKT3 CXCL1 GP1BA JAK2 APAF1 PTPN11 CDKN1B CXCL10 AURKA PSEN1 VAV3 FASLG NCOR1 MMP8 AR CDH2 BIRC5 SPP1 CDC20 CD36 TP53 PML IL2

Column: DataSheet2.xlsx-5-Hub_node-Metabolism
Caption: Click here for additional data file
Genes (377): HMOX1 TGFB1 CDH2 LCN2 SMAD4 ERCC1 CDKN1A NFKBIA FOXO3 EIF4E PIAS3 ICAM1 BAG4 SOS1 CYBA TP73 VEGFC YY1 PTPN1 AOC1 HMOX2 SOD1 CDC42 PPARGC1A ADIPOQ MMP8 AGK IRS1 KIT NOTCH1 TUBB RPS27A BIRC3 CD44 FTL PRKACA IL6 BCL2L1 IGF2 CDH1 TACR1 APP PLAU SNCA LTF LMNA LYZ GP1BA FGF2 TERT MMP9 CSF2 SOCS3 MMP3 CYP1A1 ALDOA ANXA2 CYB5R3 IQGAP1 MAP2K3 CTNND1 TNFSF10 FOXO1 CXCL10 UGT1A6 BRCA1 MAP3K5 AR RXRA PPARA MAPK3 FASLG JUN ANXA1 RING1 PIK3CA TXN MAP2K4 CTNNA1 BAD EZH2 PTPN6 BIRC5 TIMP2 HGF CXCL12 ABL1 MET TCF7L2 PML PTK2 ETS1 PROC FABP5 VDR APAF1 MAPK12 HLA-A ITGB2 PPP2R2A ITGB3 XRCC6 BMP4 CXCL1 CD47 PPP1CC PDPK1 HTR2A FGFR3 CCNB1 RELA GSK3B DNMT1 C3 CAT MAPK14 XIAP BIRC2 DAO FLT4 NFKB1 CYBB CDKN2A FADD GUSB SOD2 NOS2 FTH1 SNAI1 SRC IL1B RFC4 HSP90AA1 CDK7 NOS3 HSPB1 PRKCD RHOA SMAD3 PRKN VEGFA CP RARA ILK PIK3R3 TF CASP6 PSAP RARB CDK1 PAPSS1 PXN PIK3R1 PSEN1 ELANE NFE2L2 PCK1 LCK KEAP1 SERPINA1 ALOX15B EPHA2 JUP ALDH3B1 IL2 TNFSF11 STAT5B JAK1 ITGAV FOS KRAS HSP90B1 EP300 MEF2C PTEN ARG1 IFNG TFRC CXCL8 MCM5 SPHK1 CARM1 RFC3 STAT3 HBEGF RAF1 APOE PARP1 CDC20 CCNA2 CHEK1 IKBKB PDGFB XRCC1 MAP2K2 EPHB2 MAPK1 STUB1 PTK2B HDAC1 AKT3 TP63 EXO1 HSPA1A TNFRSF1B CCL5 ITGA2B CYCS VCAM1 IGFBP3 PTPN11 CASP8 MMP7 JAK2 G6PD SPP1 F2R HCK CASP7 ITGA6 RBBP4 NR3C1 PLK1 PIK3CG NGF IL10 CDK2 INS HP RAB5A HSPA8 WNT5A HIF1A NMUR2 NCSTN GRB2 TNF MAP2K1 KDM1A HRAS SKP2 TP53 SIRT1 EDNRA MAPKAPK2 RPS27 RAN THBS1 PTGS2 TGFBR1 PRKCZ MCM4 HSP90AB1 NCOA2 VAV3 CDA TGFB2 STAT5A RB1 ADAM17 PCNA ARNT MAPK9 HDAC2 IGFBP1 MAP3K1 MSH2 TLR4 CASP3 BID MAPK8 EGF YWHAQ UBC FN1 MYC F2 CDK4 PIK3R2 FGG AGXT RFC5 UGT1A9 CASP9 RAC3 LEP NCOA3 BAX NCOA1 ERBB2 E2F1 SMAD2 AKT1 PDGFRB PRKCB NCOR2 EPHX2 TGFBR2 BCL2L11 ESR1 ITGB4 HMGB1 CREB1 PGR FGFR4 MCM2 RAC1 KDR CCND1 BCAR1 FAS NGFR IKBKG CCNE1 MDM2 SPR HSPA4 PPARG CDK5R1 TTR ACOX1 ERBB4 SIN3A PIK3CB CHUK BCL2 CHEK2 SHC1 MPO CD36 NCOR1 RBBP7 FABP4 GATA3 RPS6KB1 STAT1 ITGB1 KAT2B PIAS1 MTOR SP1 APC MAP2K6 FKBP1A CXCR4 IMPDH1 NPSR1 EIF4A1 NTRK1 AKT2 IGF1R MMP2 PRDX6 IL4 PSMC3 CREBBP MAP3K7 PRKCA PRKCE PROS1 TGFA CLU IGF1 PRMT1 MAPK10 CAV1 PLAUR ALB EGR1 CDKN1B ATM KAT5 CTNNB1 AURKA CHIT1 EGFR MCM3

Column: DataSheet2.xlsx-6-_Action_targets-Unnamed_1
Caption: Click here for additional data file
Genes (216): OAT ABCB1 CBR1 FGF2 PLG ABL1 CYP1B1 ALDOA SULT1A1 CASP3 LCN2 ALB EPHA2 IGF1R PRKCE TGFBR1 XIAP PTGS1 AKT1 VDR BCHE CDK7 APAF1 IGF1 G6PD ADORA1 GCGR PDPK1 NQO1 BRAF CTSG CES1 GSK3B MGMT GLI1 GSTP1 HSD17B1 SEC14L2 SRD5A1 CDK5 AKR1B1 IL2 SHMT1 RET HMGCR LCK PPP1CC ALOX15B STAT1 PSEN1 RXRA NQO2 JAK2 MMP3 EPHX2 COMT PRKCB SRC NR1H4 SELP CYP19A1 ACP3 AKR1C3 PRKCA PLAU TYR CASP1 NR3C1 MMP13 HCK KDR GALE MIF CES2 JUN ADRB2 ACP1 AKR1B10 EIF4E CHEK1 PMS2 SYK UMPS PRKCZ RARA NCSTN ESR1 HPN KIT CDC42 FABP5 CDK4 HPRT1 EGFR GPER1 RAN MAOB AGXT SERPINA1 TNF PCK1 LGALS3 OPRK1 GSTM2 ABCG2 DPP4 ALOX12 ESR2 TGFB2 ACHE SULT2A1 MMP9 VEGFA NR1H2 TTR XDH ERBB4 PTPN11 TERT BCL2L1 NOX4 ADH5 FABP4 CYP2C9 MET PRKACA SHBG ADAM17 AKR1C1 MMP2 HAGH CDC25A ABCC1 JAK3 FKBP1A PTPN1 RAB5A FGF1 MAPK10 CCNT1 CHIT1 PPARG GP1BA FECH ELANE CA9 PTPN2 CCNA2 TP53 MAPKAPK2 CDK6 HGF GLO1 ARF1 CSNK2A1 KYAT1 GSTM1 KAT2B F2 SULT1E1 APP SPR HRAS MAPK8 DCXR SNCA MAPK14 AR STAT3 PAPSS1 RARG SOD2 MMP8 LYZ MME HTT HSPA1A CCL5 DUT PARP1 PGR TYMS TLR9 TK1 EIF4A1 OTC PIK3R1 RAC1 PIM1 MAPK12 HSD17B3 PTPA SORD HSPA8 HSP90AA1 CDA GSTT2 ARG2 GRB2 CDK2 DHFR CDK5R1 FGFR1 CCND1 NOS3 TPI1 GSTO1 NOS2 HNMT SELE GSR PSAP ALOX5 GSTA1 ALDH2 IMPDH1

Column: DataSheet2.xlsx-6-_Action_targets-Unnamed_6
Caption: Click here for additional data file
Genes (173): PCK1 NCSTN NQO2 IGF1 SHBG SELE DPP4 PRKCA SRD5A1 ALOX5 GSTT2 ZAP70 CDC42 PAPSS1 PIM1 DCXR MAP2K1 MMP13 MIF TPI1 ESR1 CDK1 NR3C1 HMGCR MGMT CHIT1 LGALS3 MMP9 HSD17B3 KAT2B KDR NR1H2 GRB2 APP NR1H4 F2 TOP1 DHFR PTPN1 MET MAPK12 EGFR MMP3 AKR1B1 FECH HSD17B1 ACP3 LCK PRKCZ FGFR1 ARG2 RXRA JAK2 SRC PSEN1 AKR1B10 CASP3 SEC14L2 ESR2 CHEK1 CDC25A HPRT1 TYR XIAP MAPK14 TYMS HSPA8 STAT3 HCK KYAT1 EDNRA GALE ADORA1 NMUR2 PPP1CC ABCG2 SOD2 GSTA1 BCHE CDK7 BRAF NOS3 MAOB EPHX2 CES2 CCL5 RARA IL2 ITGA2B ALDOA CASP1 PRKACA MME FGG MAPK10 COMT GPER1 STAT1 ITGB1 SULT2A1 HSP90AA1 GLI1 MMP2 CDK6 DAO CDK2 CYP2C9 PTPN11 RHOA FOLH1 ADH5 ADAM33 AKR1C3 ERBB2 XDH BCL2L1 GSK3B CES1 HRAS KIT MAPK1 G6PD PPARG NOS2 EPHA2 VEGFA PLAU EIF4E GSTP1 HNMT VDR ALB RAB5A SELP LYZ ERBB4 ITGB3 TGFBR1 OAT JUN SPR MAPKAPK2 GSTM2 SORD NOX4 TTR PRKCB IMPDH1 ABL1 ELANE CTSB GSTM1 SERPINA1 ADAM17 ALDH2 ITGAV FABP5 ACHE TNF ADH1C CYP17A1 LCN2 CDK5R1 GSR CCNA2 AR PDPK1 TK1 PGR FKBP1A MMP8 CYP19A1 GP1BA

Column: DataSheet2.xlsx-7-Key_prototype-target-key_target
Caption: Click here for additional data file
Genes (98): F2 IGF1 SPR PIK3R1 HMGCR PAPSS1 OTC MAOB MET LGALS3 AKT1 CDK7 CASP3 BCL2L1 MAPKAPK2 HSP90AA1 ADORA1 NOS2 RAN ELANE FGFR1 SHBG GRB2 PIM1 FKBP1A PRKACA NR3C1 ACP3 HAGH MMP3 CHEK1 ALB RXRA NQO2 LCN2 CCNA2 KIT GLI1 EIF4E PDPK1 CYP19A1 AKR1B1 PTPN1 GSK3B SULT1E1 GSTA1 SRC GPER1 CDK6 MMP9 GSTM1 HNMT HRAS VDR SERPINA1 RAC1 PGR JUN PSEN1 SELE GP1BA CYP1B1 PMS2 CDK2 HCK TTR ALDOA AKR1C3 MAPK10 KDR FABP4 AR ADH5 PLAU ARG2 MMP8 MAPK14 TYR LCK MAPK12 ESR2 ALDH2 IL2 HSD17B1 NCSTN GSTP1 LYZ STAT3 GSR PCK1 CHIT1 GSTM2 GSTT2 MME EPHA2 CYP2C9 DHFR TYMS

Column: DataSheet2.xlsx-7-Key_metabolism-target-key_target
Caption: Click here for additional data file
Genes (74): ACP3 SRC PTPN1 DHFR AKR1B1 PIM1 ADORA1 IL2 GSTT2 CYP19A1 MMP13 HSP90AA1 CES2 NR3C1 ACHE VDR ALB GP1BA ABL1 APP MAPK10 MMP3 CDK2 GSR HSD17B1 MAPK14 TNF SULT2A1 MME PDPK1 GSK3B GSTM1 CDK6 ELANE CHEK1 MET ESR2 ALOX5 AR NOS2 PGR TYR FKBP1A CASP1 OAT EIF4E CASP3 FOLH1 GSTP1 PRKACA SHBG ADH5 CHIT1 HMGCR ALDH2 GPER1 ESR1 ADAM17 SRD5A1 KDR MMP9 TTR PAPSS1 SOD2 MAOB GSTA1 NR1H2 F2 SPR AKR1C3 FECH CCNA2 MMP8 TYMS

Column: DataSheet2.xlsx-8-111_key_targets-Gene_symbol
Caption: Click here for additional data file
Genes (111): JUN ABL1 PRKACA PAPSS1 PIM1 NCSTN MME PDPK1 EPHA2 MAPK10 CHEK1 TYR MAOB OAT MAPK14 GSTP1 KIT ADH5 GPER1 CDK2 EIF4E OTC SHBG RAN CYP2C9 MAPK12 APP GSTM1 ALDOA ADORA1 PIK3R1 GLI1 IL2 HRAS ALDH2 RAC1 GP1BA IGF1 CDK6 PGR ESR2 SULT1E1 TTR CDK7 CES2 AR AKR1B1 CYP1B1 ACHE VDR HSP90AA1 STAT3 TYMS ACP3 FOLH1 HSD17B1 NOS2 GSTA1 HMGCR ESR1 PCK1 BCL2L1 CASP1 ADAM17 HAGH RXRA PLAU GSR F2 MMP9 PTPN1 GSTT2 LCN2 TNF FECH SELE FABP4 SRC LCK MET CASP3 GSTM2 ELANE GSK3B NR1H2 SPR CCNA2 PSEN1 ARG2 KDR MMP8 ALB FKBP1A MMP3 AKR1C3 CHIT1 PMS2 SRD5A1 SERPINA1 AKT1 DHFR MAPKAPK2 LYZ LGALS3 ALOX5 CYP19A1 SULT2A1 HNMT NR3C1 SOD2 GRB2

Column: DataSheet2.xlsx-9-_9_related_detoxify-target; DataSheet2.xlsx-13_-_Sorting_of_kegg-target
Caption: Click here for additional data file
Genes (9): GSTT2 CYP2C9 GSTP1 CYP1B1 GSR GSTA1 GSTM1 GSTM2 CYP19A1
